Paper: PMC12905296
Gene lists read by software from the paper's tables and supplementary files (Rummagene). Names were converted to human gene symbols, whatever the organism studied; row order is not kept.

Column: 41698_2026_1271_MOESM1_ESM.pdf-0-基因名
Genes (242): CDH11, CLMP, CLDN12, SIGLEC6, ITGA3, ICAM2, CLDN3, ITGA9, CDH2, ICOS, ITGA6, MICB, CDON, XCR1, ESAM, ITGB5, CDH4, GPA33, CDH15, CEACAM1, CDH6, CD19, CD5, CLDN6, IL7R, ANPEP, CXCR4, NECTIN3, AMIGO2, CD38, TMEM204, PDPN, CDH13, DSC2, CD14, CD24, MUC19, SIGLEC1, CSPG4, RETN, NECTIN4, CEACAM3, CDH17, CADM3, PCDH17, ITGB3, CD68, DSG4, MMP9, ITGA8, MUC1, PLAU, NES, CD151, CPM, IL6, SELE, LGR5, PCDH15, ITGAX, PCDHA1, AIF1, FAS, LAG3, CXADR, ULBP1, NGFR, PCDH8, CD80, CD3E, IL2RB, CLDN11, CLSTN1, PCDH1, ANXA1, PCDH19, ABCG2, LAMP1, TPBG, MUC4, LGALS9, ULBP3, SDC1, CR2, CLEC4C, SIGLEC10, ILK, SIGLEC14, CADM4, ITGB1, SLC34A1, ITGA1, EPHA2, CLDN8, HAVCR1, CD28, NPHS1, CXCR2, CXCL16, CDH1, CLEC1B, CD86, ITGA2, ADGRG1, CCR4, ICAM3, DSC1, ULBP2, ITGAV, JAM2, LYN, MCAM, CD81, NFASC, IGF2, ALDH1A1, CD9, PLXNB1, CD27, NECTIN1, ADIPOQ, CLDN1, ITGB8, ITGA11, TIMP2, EFNB2, PTPRJ, CD274, CDH3, SIGLEC11, HLA-DRA, TNFRSF9, IL1RAPL1, CLEC2A, MADCAM1, CD36, KLRD1, TMEM119, CLDN17, ITGB2, ENG, CLDN19, CD4, VCAM1, F11R, EPCAM, HAVCR2, TENM2, CEACAM4, HLA-A, SIGLEC5, EMCN, FCGR1A, C5, DSG2, THBD, MUC16, PECAM1, TICAM2, CUBN, NLGN1, CEACAM8, BOC, ERBB2, PLAUR, CD33, CDHR5, NTRK3, PCDHGC3, LAMP2, CR1, AMIGO1, IL3RA, CD163, CEACAM7, DSC3, KIT, BCAM, AXL, CD40, NT5E, GPC1, GSN, CSF3R, TENM1, SIRPA, TENM4, CD1C, SIGLEC8, FOLH1, ITGAL, CEACAM6, PDCD1, CXCL8, SIGLEC7, CD8A, ITGA5, ITGA4, DPP4, L1CAM, CTLA4, CDH12, MICA, ICAM4, IL2RA, LRP2, CAV1, CDCP1, CD22, PTPRC, ITGB4, HEPACAM, DSCAM, FN1, NCAM1, ADAM10, JAM3, ITGAM, CD63, CCR2, SELL, PROM1, DSG3, DSG1, ICAM1, CLDN10, CEACAM5, ITGB6, JAML, CDH5, NCR1, CD44, SIGLEC9, ITGA2B, CLEC9A, APOE, TACSTD2, ITGB7, CLEC5A, CLDN4, MRC1, CCR6

Column: 41698_2026_1271_MOESM1_ESM.pdf-5-ADAM10
Genes (52): DSC2, CD33, CAV1, ADIPOQ, CEACAM7, ALDH1A1, CD44, CDH15, CLDN10, CTLA4, ANPEP, CD14, CDH13, DSCAM, DPP4, AXL, CR2, CEACAM6, CD80, BCAM, CDH4, CLDN11, CD40, CLMP, CD163, CDH2, CD27, CD4, CDHR5, CD274, ESAM, APOE, CXCL16, CD9, CXADR, CR1, CLEC5A, CDH1, CD86, DSG4, EFNB2, CEACAM3, ANXA1, CD151, CDON, CDH11, CDH6, CEACAM8, BOC, CEACAM1, CD19, CSF3R

Column: 41698_2026_1271_MOESM1_ESM.pdf-6-F11R
Genes (55): SLC34A1, MMP9, ITGAL, ITGB5, ITGAV, IL2RA, NECTIN1, ICAM3, NCAM1, HLA-DRA, ICAM2, ITGA2B, ITGB2, ICAM1, PCDHGC3, ITGA6, NCR1, PLAU, ICOS, PLXNB1, HLA-A, PCDH17, JAML, SIGLEC5, HAVCR1, ITGAM, NT5E, IL3RA, MUC4, SIGLEC9, ITGA4, NES, TACSTD2, ICAM4, MUC16, ITGB1, ITGA1, ITGB4, ITGB6, PECAM1, FOLH1, ITGA2, GPA33, IL1RAPL1, FN1, IGF2, ITGB3, PTPRJ, LAMP2, JAM3, SIGLEC7, PROM1, ITGA8, LRP2, ILK

Column: 41698_2026_1271_MOESM1_ESM.pdf-7-TICAM2
Genes (5): TIMP2, HAVCR2, VCAM1, TNFRSF9, TMEM119

Column: 41698_2026_1271_MOESM1_ESM.pdf-8-CD14
Genes (32): SLC34A1, HAVCR1, MRC1, CLDN17, CXCR4, CD86, CD1C, LAG3, IGF2, L1CAM, CLDN11, EPCAM, CDHR5, PLAU, MICB, JAM2, PTPRC, XCR1, CUBN, CEACAM6, TNFRSF9, FOLH1, CLEC1B, ITGA3, CDCP1, CLDN4, IL6, CD28, PDPN, ILK, LRP2, CEACAM8

Column: 41698_2026_1271_MOESM1_ESM.pdf-9-APOE
Genes (8): ITGAL, JAML, CR1, CLDN4, EPHA2, CR2, CD28, FOLH1
